Paper: PMC6968780
Source: Rummagene, which extracts columns of genes from supplementary tables. Genes are given as human symbols even where the study used another organism, and not in the table's order.

Column: oncotarget-11-131-s002.xlsx-Supplementary_Table_1-Supplementary_Table_1_RNAs_that_co-immunoprecipitate_with_KHSRP
Genes (472): TIGD5, MND1, PKP3, LARP4, STX10, TIPARP, RGP1, PLEKHB2, C19orf33, CLPP, ZNRD2, ZMAT2, TSEN34, OGA, SF3B4, ZRANB2, DVL3, NRDE2, BLVRA, HLA-DPA1, H4C13, JUNB, LARP7, MGMT, RUSF1, PARK7, ACIN1, PRPF3, ZBTB7A, MDFI, TXN2, ZFPL1, UFD1, MRPL16, GMPPB, CNPY3, GALE, NFKBIB, CHCHD6, FABP5, PSMA2, NARF, PRR7, PPIL4, LSM4, BRMS1, CTNNBL1, ZNF777, ADK, MRPL36, AASDHPPT, EHMT2, MRPL48, MCCC2, NECAP2, ITM2B, TSPAN17, H3C4, BOD1, NPEPPS, CAMK2N1, ARHGEF10, PPP1R10, ZPR1, LDB1, ANP32E, MTCH1, ATL2, GNB1L, SURF2, NSMCE2, ZNHIT3, DNAJC9, SNX12, MICALL1, SH2D4A, ALS2CL, DEDD2, NT5DC2, RAVER1, DPAGT1, DRG1, FAM120B, ZFAND1, H4C11, XPO6, PHF23, GFPT2, ATXN7L3, MFF, AKAP8, PSMA6, C6orf62, PYM1, BAX, TTC4, IL6ST, ETNK1, HMCES, EFNB2, TSLIG3A, TMEM18, HIF1A, CAPN10, SS18, TNFSF10, COPS5, DAPK3, CSTF3, CIB1, LDOC1, TRIM21, UROD, NDUFV1, C19orf53, ARMC6, EMC4, ITM2C, NDUFAF8, NMI, MAF1, CD320, ZNF358, GINS2, EIF1AD, ARF6, PPA2, MOSPD3, ZC3H11A, DNAJC4, ZNF217, SRP14, CASP8, H2AC4, TM9SF3, TIRAP, SACK1D, H4C8, CXXC1, IFRD1, DGCR6, CSNK2A2, NFE2L2, EOLA2, ELP2, CSTF2, ADSL, NDUFA7, PAIP2, ARHGEF4, NBL1, SLBP, SACK1G, SIPA1, RAB2A, SMTN, SERPINB1, AKR1A1, NGDN, WDR36, KLF16, COA1, VAC14, MRPS34, C1orf122, ESPL1, DDX47, PPME1, TMED1, CXCL2, CKLF, EBAG9, GSDMD, H2BC13, NIPSNAP1, LHX1, APOL2, MRPL28, METTL1, CNN3, UTP18, STK3, PRELID3B, H4C1, GSTO1, XPOT, CNTNAP3, TYMS, KCNK1, SCNM1, MID1IP1, UTP3, MTA2, TGFB1I1, RRP9, SMARCA5, INPP4B, OASL, RBM4, SPIDR, HNRNPH2, PTPN1, PAWR, RABAC1, FGFR1OP2, TRAPPC3, AGPAT3, ECD, CHD2, SNW1, AARS1, TIPRL, RTL8A, GLA, H3C10, SELENOO, EIF4EBP1, LIG1, ZWINT, RBP1, SRXN1, TMUB1, EIF2B3, PREPL, SAPCD1, UPF3B, RFC3, LENG8, CCAR1, VPS29, CMSS1, HAPSTR1, ODF2, TCEAL3, PRODH, RBM42, PWP1, SCEL, CCDC22, XPO5, APRT, CD82, MRPL18, MRPS22, MRPS21, BAD, GGNBP2, H2BC14, ZFP36, UCK2, TBCB, WDR45, OSER1, SAMD1, PMM2, MRPL21, PYGO2, LRRC42, MTG1, C8orf33, SLFN12, AURKB, NUP85, NOP14, SLIRP, PDIA6, ARFGAP1, PLEK2, BST2, CBX1, HIGD2A, KAT5, CRABP2, ZRSR2, FAIM, DYNLL2, CDK2AP2, TMEM54, MPDU1, POLR2G, C1orf226, ULBP3, PDLIM7, FBXL6, NDUFB9, TST, PLEKHG3, AIMP2, SAMM50, LRWD1, KLK10, COX17, PLPP1, RAB5B, GMPPA, BUD23, MFAP1, TSPAN31, GNG5, CCNH, UBE4A, NUP43, SNAPC4, MAVS, KIF5B, INTS9, SAE1, OST4, TACSTD2, NDUFA1, UBE2T, ELOC, NSUN2, CENPI, UQCC2, PPP2R2D, CDC123, APOO, PRKAR1A, TMEM87A, RNASEK, ALAS1, ELOF1, NT5C, TOX2, EIF1, MYL6B, UBE2Z, CRIP1, RNF187, AKAP8L, PITPNB, POLR2B, MYDGF, S100A4, RNF20, PSIP1, PHF12, GTF3C6, BTN2A1, SNRNP40, VPS45, RPS19BP1, NGEF, RAC2, NDUFB7, AKR1C3, ACADVL, MRPS10, USE1, PNKP, AP1G2, UBE2A, B9D1, MOCS3, ATP6V1D, HUS1, S100A3, TSR1, TAF15, COX7A2L, SRC, NOSIP, CPNE7, LRTOMT, SQLE, THOP1, FAM3C, RPA1, MRPL9, MRPL15, UBE2D3, CAVIN3, MAD2L1, NAE1, PTGR1, PSMB5, HMMR, SMARCB1, ECH1, EGFL7, ID2, ZCRB1, MPC2, CDK5RAP3, MARVELD1, PCSK5, FNTA, PSENEN, TNNT1, POLR1E, PCED1A, MAL2, SF1, ZNF205, DNTTIP2, TTI2, HEBP1, COPS6, ATP5IF1, KCTD17, GRIPAP1, EPS8L2, UBE2M, GPATCH2L, LSM2, VIRMA, AZIN1, TEX264, AURKAIP1, SNRPC, HAUS8, STK26, SLC39A3, PPP1R14B, EBPL, PRXL2A, ITFG2, ATP5F1D, SMIM7, EXOSC6, NUDT1, NOP10, DDIT3, ZNF335, GOLM2, MRPS5, NCBP2, XRCC3, RPS28, SLC25A11, BCL7C, GUK1, COXFA4L3, PSMD9, TERF1, NMD3, NOP16, CHD1L, SEC61B, SDHB, TSC22D1, CWC25, LENG1, GTF2A1, MRPL20, GADD45GIP1, CDC6, PPA1, H2AC25, BOK, NCOA5, BID, RBM28, VOPP1, EAPP, ADA, SMAD6, APOBEC3C, SAC3D1, CMTM3, MRPL23, INO80C, SRI, CHCHD10, MAPKAPK2, PDLIM2, HOMER3, GAL, UTP11, GABARAPL2, COPS7B
